Paper: PMC3701536
Source: Rummagene, which extracts columns of genes from supplementary tables. Genes are given as human symbols even where the study used another organism, and not in the table's order.

Column: 1471-2164-14-412-S11.xlsx-Meiosis-Unnamed_0
Caption: subset of genes with housekeeping functions were compared (Table 2, Additional files 10 and **11**)  Additional file 11Housekeeping, meiosis inventory, histone, and dormancy genes identified in OP and CP libraries. No Test = expression values did not meet threshold required for significance testing. Gene names highlighted in bold have “meiosis-specific” functions  Click here for file
Genes (62): HFM1, CDC25B, ERCC4, PSMC3IP, CDK8, APC2, MCM8, MSH6, SMC2, CDC25A, RAD50, CDK7, CDK9, MSH5, RAD21, CDK2, PLK1, MLH3, MRE11, PMS2, SPO11, SMC4, CDC20, ANAPC11, ANAPC5, MCM3, RAD51B, MSH4, ANAPC13, SMC1A, CDC25C, FZR1, WEE1, CDK5, MCM5, RECQL5, MAU2, PLK4, RAD51C, MUS81, CDC20B, MLH1, ANAPC10, MCM9, MCM6, CCNB3, XRCC2, RECQL4, SMC5, CDK1, MCM2, MSH2, CDK10, MND1, CDC27, CDC16, CCNE2, RAD51, ATRX, RAD51D, CDC23, MCM4
